Gene lists read by software from the paper's tables and supplementary files (Rummagene). Names were converted to human gene symbols, whatever the organism studied; row order is not kept.

Genes (170): BSND CACNA1A CACNA1B CACNA1C CACNA1D CACNA1E CACNA1F CACNA1G CACNA1H CACNA1I CACNA1S CACNA2D1 CACNA2D2 CACNA2D3 CACNA2D4 CACNB1 CACNB2 CACNB3 CACNB4 CLCN1 CLCN2 CLCN3 CLCN4 CLCN5 CLCN6 CLCN7 CLCNKA CLCNKB CLIC1 CLIC2 CLIC3 CLIC4 CLIC5 CLIC6 GJA1 GJA10 GJA3 GJA4 GJA5 GJA8 GJA9 GJB1 GJB2 GJB3 GJB4 GJB5 GJB6 GJB7 GJC1 GJC2 GJC3 GJD2 GJD3 GJD4 GJE1 KCNA1 KCNA10 KCNA2 KCNA3 KCNA4 KCNA5 KCNA6 KCNA7 KCNB1 KCNB2 KCNC1 KCNC2 KCNC3 KCNC4 KCND1 KCND2 KCND3 KCNF1 KCNG1 KCNG2 KCNG3 KCNG4 KCNH1 KCNH2 KCNH3 KCNH4 KCNH5 KCNH6 KCNH7 KCNH8 KCNJ1 KCNJ10 KCNJ11 KCNJ12 KCNJ13 KCNJ14 KCNJ15 KCNJ16 KCNJ18 KCNJ2 KCNJ3 KCNJ4 KCNJ5 KCNJ6 KCNJ8 KCNJ9 KCNK1 KCNK10 KCNK12 KCNK13 KCNK15 KCNK16 KCNK17 KCNK18 KCNK2 KCNK3 KCNK4 KCNK5 KCNK6 KCNK7 KCNK9 KCNQ1 KCNQ2 KCNQ3 KCNQ4 KCNQ5 KCNS1 KCNS2 KCNS3 KCNT1 KCNT2 KCNV1 KCNV2 MCOLN1 MCOLN2 MCOLN3 PKD2 PKD2L1 PKD2L2 SCN10A SCN11A SCN1A SCN1B SCN2A SCN2B SCN3A SCN3B SCN4A SCN4B SCN5A SCN7A SCN8A SCN9A TRPA1 TRPC1 TRPC3 TRPC4 TRPC5 TRPC6 TRPC7 TRPM1 TRPM2 TRPM3 TRPM4 TRPM5 TRPM6 TRPM7 TRPM8 TRPS1 TRPV1 TRPV2 TRPV3 TRPV4 TRPV5 TRPV6
Column: CEP897623_Supplemental_Material3.xlsx-Sheet1-Gene
Caption: CEP897623 Supplemental Material3 - Supplemental material for Familial trigeminal neuralgia – a systematic clinical study with a genomic screen of the neuronal electrogenisome  Click here for additional data file

Paper: PMC7366428
